Paper: PMC11399272 (part 2 of 2)
Source: Rummagene, which extracts columns of genes from supplementary tables. Genes are given as human symbols even where the study used another organism, and not in the table's order.

Column: 42003_2024_6839_MOESM8_ESM.pdf-9-LHFPL2
Genes (43): LILRA2 LILRB1 LIME1 LIPC LIPM LMBRD2 LOXL4 LPAR6 LRCH3 LRIG1 LRP12 LRP8 LRRC32 LRRC52 LRRN1 LRRTM3 LST1 LTB4R2 LUZP2 LY6G6D LY9 LYPD3 LYPD6B LYZL1 MAGEE1 MAN2B2 MARVELD1 MASP2 MC2R MCHR1 MDGA2 MEGF9 MEPE MFAP2 MFGE8 MFSD2A MGAT5 MILR1 MMP1 MMP15 MMP23B MMP8 MOSMO

Column: 42003_2024_6839_MOESM8_ESM.pdf-9-LHFPL3
Genes (43): LILRA2 LILRB1 LIMS2 LIPF LIPN LNPEP LPAR1 LPAR6 LRCH3 LRIG1 LRP3 LRP8 LRRC37B LRRC55 LRRN2 LRRTM4 LST1 LTB4R2 LY6D LY6G6F LY96 LYPD4 LYPD8 LYZL2 MAGT1 MANF MARVELD1 MATN1 MC3R MCHR2 MDK MELTF MERTK MFAP3 MFGE8 MFSD2A MGP MIP MMP10 MMP16 MMP24 MMP9 MPEG1

Column: 42003_2024_6839_MOESM8_ESM.pdf-9-LHFPL3_1
Genes (43): LILRA3 LILRB2 LINGO1 LIPG LNPEP LPAR1 LPCAT1 LRFN1 LRIG2 LRP4 LRP8 LRRC38 LRRC8A LRRN3 LRRTM4 LTA LTBP2 LY6E LY6H LY96 LYPD4 LYPD8 LYZL4 MAL MANSC1 MARVELD2 MATN2 MC3R MCOLN1 MDK MELTF MERTK MFAP3L MFGE8 MFSD2B MIA MLANA MMP11 MMP17 MMP25 MMP9 MPIG6B SOFU1

Column: 42003_2024_6839_MOESM8_ESM.pdf-9-LHFPL4
Genes (43): C1orf56 LILRA3 LILRB3 LINGO1 LIPH LMBR1 LNPEP LPAR2 LPCAT2 LRFN2 LRIG3 LRP5 LRRC15 LRRC3C LRRC8B LRRN4 LRTM1 LTA LTBR LY6G5B LY6K LYG1 LYPD5 LYSMD3 LYZL6 MAL MARCHF1 MARVELD3 MATN3 MC4R MCOLN1 MEGF10 MET MFAP3L MFRP MICA MLC1 MMP12 MMP19 MMP25 MMRN1 MPIG6B SLC60A2

Column: 42003_2024_6839_MOESM8_ESM.pdf-9-LHFPL5
Genes (43): C1orf56 LILRA4 LILRB4 LINGO2 LIPH LMBR1L LOX LPAR3 LPL LRFN3 LRIT2 LRP6 LRRC17 LRRC4 LRRC8B LRRN4CL LRTM2 LTA LTF LY6G5B LY6K LYG2 LYPD5 LYSMD3 M6PR MAL2 MARCHF6 MARVELD3 MATN4 MC5R MCOLN2 MEGF10 METRN MFAP3L MICB MLN MMP13 MMP2 MMP26 MMRN1 MPL SLC61A1 SLC75A1

Column: 42003_2024_6839_MOESM8_ESM.pdf-10-MRAP
Genes (42): MRGPRE MRGPRX3 MS4A5 MSMB MTNR1A MUC1 MUC13 MUC22 MYADM NAALAD2 NAXD NCKAP1 NCSTN NECTIN1 NECTIN4 NETO1 NFASC NINJ1 NIPAL4 NKG7 NMB NOG NOTCH4 NPBWR1 NPHS1 NPR3 NPTXR NPY4R2 NRG1 NRG2 NRP1 NRROS NSG1 NTM NTNG2 NTRK3 NXPE4 OBP2A ODAPH OLFML1 OOSP2 OPN4

Column: 42003_2024_6839_MOESM8_ESM.pdf-10-MRAP2
Genes (42): MRGPRF MRGPRX4 MS4A6A MSMP MTNR1A MUC1 MUC13 MUC4 MYADM NAALADL1 NAXE NCMAP NCSTN NECTIN1 NECTIN4 NETO1 NGEF NINJ2 NKAIN1 NLGN1 NMBR NOMO1 NOTUM NPBWR2 NPIPB15 NPS NPTXR NPY5R NRG1 NRG2 NRP1 NRSN2 NSUN2 NTN1 NTRK1 NTS NXPH1 OBP2B OGN OLFML2A OPALIN OPN5

Column: 42003_2024_6839_MOESM8_ESM.pdf-10-MRAS
Genes (41): MRGPRG MS4A1 MS4A6E MSN MTNR1B MUC1 MUC15 MUC4 MYDGF NAALADL2 NBEA NCMAP NDFIP1 NECTIN1 NEGR1 NETO2 NGF NINJ2 NKAIN1 NLGN2 NMS NOMO3 NOX1 NPC1L1 NPNT NPS NPVF NRG1 NRG3 NRP1 NRTN NT5E NTN3 NTRK1 NTSR1 NXPH2 OC90 OIT3 OLFML2B OPCML OPRD1

Column: 42003_2024_6839_MOESM8_ESM.pdf-10-MRC1
Genes (41): C14orf180 MRGPRX1 MS4A10 MS4A7 MSR1 MUC1 MUC15 MUC7 MYMK NAALADL2 NBL1 NCR1 NDFIP1 NECTIN1 NELL1 NEU1 NGFR NIPA1 NKAIN2 NLGN3 NMS NOTCH1 NOX3 NPC2 NPPA NPSR1 NPW NRG1 NRG3 NRP1 NRXN1 NT5E NTN4 NTRK1 NTSR2 NXPH3 OCA2 OLFM1 OLFML3 OPN1LW OPRK1

Column: 42003_2024_6839_MOESM8_ESM.pdf-10-MRC2
Genes (41): C14orf180 MRGPRX2 MS4A12 MS4A8 MST1 MUC1 MUC20 MUCL1 MYMX NAE1 NCAM1 NCR1 NDFIP2 NECTIN2 NELL2 NEU1 NGRN NIPA1 NKAIN2 NLGN4X NMU NOTCH2 NOX4 NPFF NPPB NPSR1 NPY NRG1 NRG4 NRP2 NRXN2 NT5E NTN5 NTRK2 NTSR2 NXPH4 OCA2 OLFM2 OLR1 OPN1MW OPRL1

Column: 42003_2024_6839_MOESM8_ESM.pdf-10-MRGPRD
Genes (41): MRGPRX2 MS4A2 MSLN MTUS1 MUC1 MUC20 MUCL3 MYOC NALCN NCAM1 NCR2 NDFIP2 NECTIN2 NELL2 NFAM1 NHLRC3 NIPA1 NKAIN3 NLGN4Y NMUR1 NOTCH2NLA NOX5 NPFF NPPC NPTN NPY1R NRCAM NRG1 NRN1 NRP2 NRXN3 NTF3 NTNG1 NTRK2 NUCB1 NYX OCLN OLFM3 OLR1 OPN1SW OPRM1

Column: 42003_2024_6839_MOESM8_ESM.pdf-10-MRGPRD_1
Genes (41): MRGPRX3 MS4A3 MSLN MST1R MUC1 MUC20 MUSK MYOF NAMPT NCAN NCR3 NDNF NECTIN3 NENF NFASC NIBAN2 NIPA2 NKAIN4 NLGN4Y NMUR2 NOTCH2NLC NPB NPFFR1 NPR1 NPTN NPY2R NRCAM NRG2 NRN1L NRP2 NRXN3 NTF4 NTNG1 NTRK3 NXPE1 NYX OCSTAMP OLFM4 OMD OPN1SW OPRPN

Column: 42003_2024_6839_MOESM8_ESM.pdf-10-MRGPRE
Genes (41): MRGPRX3 MS4A4A MSLN MSTN MUC1 MUC21 MXRA8 MZB1 NAPSA NCEH1 NCR3LG1 NDP NECTIN3 NEO1 NFASC NID1 NIPAL1 NKD2 NLRP3 NODAL NOTCH3 NPBWR1 NPFFR2 NPR2 NPTX2 NPY4R NRG1 NRG2 NRN1L NRP2 NRXN3 NTM NTNG1 NTRK3 NXPE3 OAS1 ODAM OLFM4 OMG OPN3 OPTC

Column: 42003_2024_6839_MOESM8_ESM.pdf-11-OR51E1
Genes (43): OR9Q1 OSCAR OSTN OTOR P2RX2 P2RX6 P2RY12 P2RY2 P2RY8 PAM PAPLN PAQR7 PATE2 PCDH12 PCDH8 PCDHA11 PCDHA6 PCDHAC1 PCDHB14 PCDHB6 PCDHGA2 PCDHGA8 PCDHGB5 PCDHGC5 PCSK9 PDGFB PDGFRL PDPN PECAM1 PGAP6 PGRMC1 PIANP PIGQ PILRA PIP4P2 PKD2L2 PLA2G1B PLA2G3 PLA2R1 PLAUR PLG PLPP1 PLSCR2

Column: 42003_2024_6839_MOESM8_ESM.pdf-11-OR51E2
Genes (43): ORAI1 OSCAR OTOA OTOS P2RX2 P2RX6 P2RY12 P2RY2 P2RY8 PAMR1 PAPPA PAQR8 PATE3 PCDH15 PCDH8 PCDHA12 PCDHA6 PCDHAC2 PCDHB15 PCDHB7 PCDHGA2 PCDHGA8 PCDHGB6 PCOLCE PCSK9 PDGFB PDGFRL PDPN PENK PGC PHEX PIBF1 PIGR PILRA PKD1L1 PKD2L2 PLA2G2A PLA2G3 PLA2R1 PLAUR PLGLB2 PLPP2 PLSCR3

Column: 42003_2024_6839_MOESM8_ESM.pdf-11-OR5V1
Genes (43): ORAI2 OSCAR OTOA OVCH1 P2RX3 P2RX7 P2RY12 P2RY4 P3H1 PANX1 PAQR4 PAQR8 PCDH1 PCDH17 PCDH9 PCDHA13 PCDHA6 PCDHAC2 PCDHB16 PCDHB8 PCDHGA3 PCDHGA9 PCDHGB6 PCOLCE2 PCYOX1 PDGFC PDIA6 PDPN PERP PGF PI15 PIEZO1 PIGR PILRB PKD1L2 PKDCC PLA2G2A PLA2G3 PLAAT3 PLAUR PLGRKT PLPP3 PLSCR4

Column: 42003_2024_6839_MOESM8_ESM.pdf-11-OR7A5
Genes (43): ORAI3 OSCP1 OTOL1 OXER1 P2RX4 P2RX7 P2RY13 P2RY4 P4HB PANX1 PAQR5 PAQR9 PCDH1 PCDH18 PCDHA1 PCDHA2 PCDHA6 PCDHB1 PCDHB16 PCDHB9 PCDHGA4 PCDHGA9 PCDHGB7 PCSK1N PCYOX1L PDGFD PDLIM5 PDPN PF4 PGLYRP1 PI16 PIEZO1 PIGU PILRB PKD1L2 PLA1A PLA2G2C PLA2G5 PLAC1 PLAUR PLLP PLPP5 PLSCR4

Column: 42003_2024_6839_MOESM8_ESM.pdf-11-OR7C1
Genes (43): ORM1 OSM OTOP1 OXGR1 P2RX4 P2RY1 P2RY13 P2RY6 PACC1 PANX2 PAQR5 PARD6A PCDH10 PCDH19 PCDHA1 PCDHA2 PCDHA7 PCDHB10 PCDHB2 PCDHGA1 PCDHGA5 PCDHGB1 PCDHGC3 PCSK2 PDCD1 PDGFRA PDLIM5 PDYN PF4V1 PGLYRP2 PI16 PIGBOS1 PIGZ PILRB PKD1L2 PLA2G10 PLA2G2D PLA2G5 PLAC9 PLB1 PLOD3 PLPP7 PLTP

Column: 42003_2024_6839_MOESM8_ESM.pdf-11-OR7D2
Genes (43): ORM2 OSMR OTOP1 OXT P2RX5 P2RY10 P2RY14 P2RY6 PAEP PANX2 PAQR6 PARM1 PCDH10 PCDH20 PCDHA10 PCDHA3 PCDHA7 PCDHB11 PCDHB3 PCDHGA10 PCDHGA5 PCDHGB2 PCDHGC3 PCSK5 PDCD1LG2 PDGFRA PDLIM5 PDYN PGA3 PGLYRP2 PI16 PIGF PIK3IP1 PINLYP PKD1L3 PLA2G12A PLA2G2E PLA2G6 PLAT PLB1 PLP1 PLPPR5 PLVAP

Column: 42003_2024_6839_MOESM8_ESM.pdf-11-OR8G1
Genes (43): OSCAR OSMR OTOP2 OXTR P2RX5 P2RY11 P2RY14 P2RY6 PAG1 PANX3 PAQR6 PARM1 PCDH11X PCDH20 PCDHA10 PCDHA4 PCDHA8 PCDHB12 PCDHB4 PCDHGA11 PCDHGA6 PCDHGB3 PCDHGC4 PCSK6 PDCD6IP PDGFRA PDLIM5 PDZD11 PGA4 PGLYRP3 PI3 PIGO PILRA PIP PKD2 PLA2G12B PLA2G2E PLA2G7 PLAT PLB1 PLP2 PLSCR1 PLVAP

Column: 42003_2024_6839_MOESM8_ESM.pdf-11-OR8S1
Genes (43): OSCAR OSTC OTOP3 P2RX1 P2RX5 P2RY12 P2RY2 P2RY8 PAG1 PAPLN PAQR6 PATE1 PCDH11Y PCDH7 PCDHA10 PCDHA5 PCDHA9 PCDHB13 PCDHB5 PCDHGA12 PCDHGA7 PCDHGB4 PCDHGC4 PCSK7 PDGFA PDGFRB PDLIM5 PEAR1 PGA5 PGLYRP4 PI3 PIGP PILRA PIP4P1 PKD2L1 PLA2G15 PLA2G2F PLA2R1 PLAU PLET1 PLP2 PLSCR2 PLXDC1

Column: 42003_2024_6839_MOESM8_ESM.pdf-12-PLXNB2
Genes (43): PMP22 PODN POPDC2 PPM1L PRAP1 PRG2 PRLR PROCR PROS1 PRRG3 PRSS2 PRSS35 PRSS54 PSAP PSG1 PSG6 PTAFR PTGDR PTGER3 PTH2R PTPRC PTPRJ PTPRO PTPRZ1 PXK QRFPR RAET1G RECK REG4 RETN RGS9BP RHBG RHO RNASE11 RNASE8 RNF180 RNPEP ROS1 RSPO2 RTN4R RXFP1 RYK S100A9

Column: 42003_2024_6839_MOESM8_ESM.pdf-12-PLXNB3
Genes (43): PNLDC1 PODNL1 POPDC3 PPM1L PRB2 PRH1 PRLR PROK1 PROZ PRRG4 PRSS21 PRSS36 PRSS55 PSAP PSG1 PSG7 PTCH1 PTGDR2 PTGER4 PTHLH PTPRCAP PTPRK PTPRO PTTG1IP PYM1 QSOX1 RAET1L RECK RELL1 RETNLB RHAG RHCE RIPOR2 RNASE12 RNASE9 RNF180 ROBO1 RPSA RSPO3 RTN4R RXFP1 S100A12 S1PR1

Column: 42003_2024_6839_MOESM8_ESM.pdf-12-PLXNC1
Genes (43): PNLIP PODXL PORCN PPM1L PRB3 PRIMA1 PRMT8 PROK2 PRR27 PRRT1 PRSS22 PRSS37 PRSS57 PSAPL1 PSG11 PSG8 PTCH1 PTGDS PTGFR PTK7 PTPRD PTPRK PTPRO PTX3 PYY QSOX2 RAMP1 REEP2 RELL2 RFTN2 RHBDD1 RHCG RLN1 RNASE13 RNASET2 RNF215 ROBO2 RPTN RSPO3 RTN4R RXFP1 S100A13 S1PR2

Column: 42003_2024_6839_MOESM8_ESM.pdf-12-PLXND1
Genes (43): PNLIPRP1 PODXL PORCN PPP1R3F PRCD PRKCA PRMT8 PROKR1 PRR4 PRRT1 PRSS22 PRSS38 PRSS58 PSCA PSG2 PSG9 PTCH2 PTGER1 PTGFRN PTK7 PTPRE PTPRM PTPRR PTX4 PZP R3HDML RAMP2 REEP2 RELT RGMA RHBDD2 RHD RLN2 RNASE3 RNF130 RNF43 ROBO3 RRAS2 RSPO4 RTN4RL1 RXFP2 S100A7 S1PR3

Column: 42003_2024_6839_MOESM8_ESM.pdf-12-PM20D1
Genes (43): PNLIPRP2 PODXL2 POSTN PPT1 PRELP PRKCH PRND PROKR2 PRR7 PRRT2 PRSS23 PRSS41 PRSS8 PSD2 PSG3 PSORS1C2 PTCHD1 PTGER2 PTGIR PTN PTPRF PTPRN PTPRS PVR QPCT RABAC1 RAMP3 REG1A REN RGMB RHBDD2 RHD RLN3 RNASE4 RNF130 RNF43 ROBO4 RRH RSPRY1 RTN4RL2 RXFP3 S100A7 S1PR4

Column: 42003_2024_6839_MOESM8_ESM.pdf-12-PMCH
Genes (42): PNLIPRP3 POMC POTED PPT1 PRELP PRL PRNP PROM1 PRR7 PRRT3 PRSS27 PRTG PSEN1 PSG4 PSPN PTCRA PTGER3 PTH PTPRA PTPRG PTPRN PTPRT PVR QRFP RAET1E RARRES2 REG1B RESP18 RGMB RHBDF2 RHEB RNASE1 RNASE6 RNF144A RNFT2 ROR1 RS1 RTBDN RTP1 RXFP4 S100A8 S1PR5

Column: 42003_2024_6839_MOESM8_ESM.pdf-12-PMEL
Genes (43): PNOC PON1 PPBP PPY PRF1 PRLH PROC PROM1 PRRG1 PRSS1 PRSS3 PRSS48 PRTN3 PSEN2 PSG5 PSPN PTCRA PTGER3 PTH1R PTPRA PTPRH PTPRN2 PTPRT PVRIG QRFP RAET1E RBP3 REG3A RET RGMB RHBDL2 RHEX RNASE1 RNASE6 RNF150 RNLS ROR1 RS1 RTL8C RTP1 RXYLT1 S100A8 S1PR5

Column: 42003_2024_6839_MOESM8_ESM.pdf-12-PMEL_1
Genes (43): PNPLA2 PON3 PPIA PRADC1 PRF1 PRLHR PROC PROM2 PRRG2 PRSS12 PRSS33 PRSS53 PRXL2A PSENEN PSG5 PTAFR PTEN PTGER3 PTH2 PTPRB PTPRJ PTPRN2 PTPRU PXDN QRFPR RAET1G RBP4 REG3G RET RGR RHBG RHO RNASE10 RNASE7 RNF150 RNPEP ROR2 RSPO1 RTN4 RTP2 RYK S100A9 S1PR5

Column: 42003_2024_6839_MOESM8_ESM.pdf-13-SCARA3
Genes (43): SCG2 SCGB1D2 SCGN SCN2B SCN7A SCRG1 SCUBE3 SDCBP SECTM1 SELL SEMA3C SEMA4D SEMA6D SERINC3 SERPINA3 SERPINA9 SERPINC1 SERPINF2 SFRP2 SFTPA2 SGCD SHBG SIAE SIGLEC11 SIGLEC6 SIRPA SIT1 SLAMF7 SLAMF8 SLC11A2 SLC12A9 SLC13A5 SLC16A10 SLC16A4 SLC17A4 SLC19A2 SLC1A6 SLC22A11 SLC22A5 SLC23A1 SLC24A3 SLC26A3 SLC67A1

Column: 42003_2024_6839_MOESM8_ESM.pdf-13-SCARA3_1
Genes (43): SCG3 SCGB1D4 SCIMP SCN3A SCN9A SCRG1 SDC1 SDCBP SECTM1 SELP SEMA3D SEMA4F SEMA6D SERINC5 SERPINA4 SERPINB1 SERPINC1 SERPING1 SFRP2 SFTPB SGCD SHISA2 SIDT1 SIGLEC11 SIGLEC7 SIRPA SLAMF1 SLAMF7 SLAMF9 SLC11A2 SLC12A9 SLC14A1 SLC16A10 SLC16A4 SLC17A5 SLC19A3 SLC1A7 SLC22A12 SLC22A2 SLC22A6 SLC23A1 SLC24A4 SLC26A4

Column: 42003_2024_6839_MOESM8_ESM.pdf-13-SCARA5
Genes (43): SCG5 SCGB2A1 SCN10A SCN3B SCNN1A SCT SDC1 SDCBP SELE SELP SEMA3E SEMA4G SEMA7A SERP1 SERPINA5 SERPINB2 SERPINE1 SERPINI2 SFRP4 SFTPC SGCE SHISA4 SIDT2 SIGLEC12 SIGLEC8 SIRPB1 SLAMF1 SLAMF7 SLC10A1 SLC12A1 SLC13A1 SLC14A2 SLC16A11 SLC16A5 SLC17A7 SLC1A1 SLC1A7 SLC22A12 SLC22A23 SLC22A6 SLC23A1 SLC24A4 SLC26A5

Column: 42003_2024_6839_MOESM8_ESM.pdf-13-SCARA5_1
Genes (43): SCG5 SCGB2A2 SCN1B SCN4A SCNN1B SCT SDC2 SDF2 SELENOK SELPLG SEMA3F SEMA5A SEMG1 SERPINA1 SERPINA5 SERPINB2 SERPINE1 SEZ6 SFRP4 SFTPC SGCG SHISA5 SIGIRR SIGLEC14 SIGLEC9 SIRPB1 SLAMF6 SLAMF7 SLC10A2 SLC12A2 SLC13A2 SLC15A1 SLC16A12 SLC16A6 SLC18A1 SLC1A2 SLC20A1 SLC22A13 SLC22A23 SLC22A7 SLC23A2 SLC24A5 SLC26A5

Column: 42003_2024_6839_MOESM8_ESM.pdf-13-SCARB1
Genes (42): SCGB1A1 SCGB2B2 SCN1B SCN4B SCNN1D SCTR SDC3 SDK1 SELENOP SEMA3A SEMA3G SEMA5B SEMG2 SERPINA10 SERPINA6 SERPINB3 SERPINE2 SEZ6L SFRP5 SFTPD SGCZ SHISA7 SIGLEC1 SIGLEC15 SIGLEC9 SIRPB2 SLAMF7 SLC10A4 SLC12A3 SLC13A2 SLC15A2 SLC16A13 SLC16A7 SLC18A2 SLC1A3 SLC20A2 SLC22A13 SLC22A24 SLC22A8 SLC23A2 SLC26A1 SLC26A5

Column: 42003_2024_6839_MOESM8_ESM.pdf-13-SCARB1_1
Genes (42): SCGB1C1 SCGB3A1 SCN1B SCN4B SCNN1D SCUBE1 SDC3 SDK2 SELENOW SEMA3A SEMA4A SEMA6A SERBP1 SERPINA10 SERPINA6 SERPINB4 SERPINE2 SEZ6L2 SFTA2 SGCA SGCZ SHISA8 SIGLEC10 SIGLEC5 SIGLECL1 SIRPD SLAMF7 SLC10A5 SLC12A6 SLC13A3 SLC15A3 SLC16A14 SLC16A8 SLC18B1 SLC1A4 SLC22A1 SLC22A14 SLC22A25 SLC22A9 SLC23A3 SLC26A11 SLC26A5

Column: 42003_2024_6839_MOESM8_ESM.pdf-13-SCARF1
Genes (41): SCGB1C2 SCGB3A2 SCN1B SCN5A SCNN1G SCUBE1 SDC4 SEC23B SELL SEMA3B SEMA4B SEMA6B SERBP1 SERPINA11 SERPINA7 SERPINB5 SERPINE3 SFN SGCB SGMS2 SHISA9 SIGLEC10 SIGLEC6 SIGMAR1 SIRPD SLAMF7 SLC10A6 SLC12A7 SLC13A3 SLC16A1 SLC16A2 SLC17A1 SLC19A1 SLC1A5 SLC22A1 SLC22A16 SLC22A31 SLC22A9 SLC23A3 SLC26A11 SLC26A6

Column: 42003_2024_6839_MOESM8_ESM.pdf-13-SCARF2
Genes (42): SCGB1D1 SCGN SCN2A SCN5A SCPEP1 SCUBE2 SDC4 SEC61G SELL SEMA3C SEMA4C SEMA6C SERINC1 SERPINA12 SERPINA9 SERPINB5 SERPINF1 SFRP1 SFTPA1 SGCD SGPP1 SHISAL1 SIGLEC11 SIGLEC6 SIRPA SIRPG SLAMF7 SLC11A1 SLC12A8 SLC13A4 SLC16A1 SLC16A3 SLC17A3 SLC19A1 SLC1A6 SLC22A10 SLC22A17 SLC22A4 SLC22A9 SLC24A1 SLC26A2 SLC26A7

Column: 42003_2024_6839_MOESM8_ESM.pdf-14-SLC28A1
Genes (43): SLC29A4 SLC2A2 SLC2A8 SLC30A7 SLC34A2 SLC36A1 SLC38A3 SLC39A1 SLC39A4 SLC39A8 SLC40A1 SLC43A2 SLC44A4 SLC46A2 SLC4A11 SLC4A8 SLC52A2 SLC5A12 SLC5A9 SLC6A15 SLC6A2 SLC6A7 SLC7A2 SLC7A9 SLC9A2 SLC9B1 SLCO1C1 SLCO5A1 SLITRK2 SLURP2 SMOC1 SMR3A SORBS1 SOSTDC1 SPAG11B SPG11 SPINK5 SPINT2 SPOCK3 SRGN SSPN ST14 ST6GALNAC6

Column: 42003_2024_6839_MOESM8_ESM.pdf-14-SLC28A1_1
Genes (43): SLC2A1 SLC2A2 SLC2A9 SLC30A8 SLC34A3 SLC36A2 SLC38A4 SLC39A11 SLC39A4 SLC39A9 SLC40A1 SLC43A2 SLC44A5 SLC46A3 SLC4A2 SLC50A1 SLC52A3 SLC5A2 SLC6A1 SLC6A15 SLC6A20 SLC6A8 SLC7A3 SLC8A1 SLC9A3 SLC9B2 SLCO2A1 SLCO6A1 SLITRK3 SMAGP SMOC2 SMR3B SORBS1 SPA17 SPAM1 SPG11 SPINK6 SPINT3 SPON1 SRGN SST ST3GAL1 ST7

Column: 42003_2024_6839_MOESM8_ESM.pdf-14-SLC28A1_2
Genes (43): NHERF1 SLC2A10 SLC2A3 SLC2A9 SLC30A8 SLC35D2 SLC36A2 SLC38A5 SLC39A12 SLC39A5 SLC39A9 SLC41A1 SLC43A3 SLC45A1 SLC46A3 SLC4A2 SLC50A1 SLC5A1 SLC5A3 SLC6A11 SLC6A15 SLC6A3 SLC6A9 SLC7A4 SLC8A2 SLCO1A2 SLCO2B1 SLCO6A1 SLITRK4 SMIM1 SMPD1 SNAP23 SORCS2 SPACA1 SPAM1 SPINK1 SPINK7 SPINT4 SPON2 SRI SSTR1 ST3GAL1 STAB2

Column: 42003_2024_6839_MOESM8_ESM.pdf-14-SLC28A2
Genes (43): SLC2A11 SLC2A4 SLC2A9 SLC31A1 SLC35E3 SLC36A3 SLC38A6 SLC39A14 SLC39A5 SLC3A1 SLC41A2 SLC44A1 SLC45A2 SLC47A1 SLC4A2 SLC51A SLC5A1 SLC5A4 SLC6A11 SLC6A16 SLC6A4 SLC7A1 SLC7A5 SLC8A3 SLC9A4 SLCO1A2 SLCO3A1 SLIT1 SLITRK5 SMIM23 SMPD1 SNCA SORD SPACA3 SPARC SPINK13 SPINK8 SPN SPP1 SRPX SSTR1 ST3GAL2 STARD3

Column: 42003_2024_6839_MOESM8_ESM.pdf-14-SLC28A3
Genes (43): SLC2A12 SLC2A5 SLC30A1 SLC31A1 SLC35F2 SLC36A3 SLC38A6 SLC39A14 SLC39A6 SLC3A2 SLC41A2 SLC44A2 SLC45A2 SLC47A1 SLC4A4 SLC51A SLC5A10 SLC5A5 SLC6A12 SLC6A16 SLC6A5 SLC7A10 SLC7A6 SLC8A3 SLC9A5 SLCO1A2 SLCO3A1 SLIT2 SLITRK6 SMIM29 SMPD2 SNCA SORD SPACA4 SPARCL1 SPINK14 SPINK9 SPNS2 SPPL2B SRPX2 SSTR2 ST3GAL3 STARD3

Column: 42003_2024_6839_MOESM8_ESM.pdf-14-SLC29A1
Genes (43): SLC2A13 SLC2A5 SLC30A10 SLC31A2 SLC35G1 SLC36A4 SLC38A7 SLC39A2 SLC39A6 SLC3A2 SLC41A3 SLC44A3 SLC45A3 SLC47A2 SLC4A5 SLC51B SLC5A10 SLC5A6 SLC6A13 SLC6A17 SLC6A6 SLC7A11 SLC7A7 SLC8B1 SLC9A6 SLCO1B1 SLCO4A1 SLIT3 SLMAP SMIM7 SMPD3 SNED1 SORL1 SPACA5 SPATA20 SPINK2 SPINT1 SPNS3 SPRED1 SSC4D SSTR3 ST3GAL4 STARD3NL

Column: 42003_2024_6839_MOESM8_ESM.pdf-14-SLC29A2
Genes (43): SLC2A13 SLC2A6 SLC30A5 SLC33A1 SLC35G2 SLC38A1 SLC38A7 SLC39A3 SLC39A6 SLC3A2 SLC41A3 SLC44A3 SLC46A1 SLC4A1 SLC4A7 SLC51B SLC5A11 SLC5A7 SLC6A13 SLC6A18 SLC6A6 SLC7A13 SLC7A8 SLC9A1 SLC9A6 SLCO1B3 SLCO4C1 SLITRK1 SLPI SMIM9 SMPDL3A SNORC SORT1 SPACA6 SPATA6 SPINK2 SPINT1 SPOCK1 SPRN SSC5D SSTR4 ST6GAL1 STATH

Column: 42003_2024_6839_MOESM8_ESM.pdf-14-SLC29A3
Genes (42): SLC2A14 SLC2A7 SLC30A5 SLC34A1 SLC36A1 SLC38A2 SLC38A8 SLC39A3 SLC39A8 SLC3A2 SLC43A1 SLC44A4 SLC46A1 SLC4A10 SLC4A8 SLC52A1 SLC5A12 SLC5A8 SLC6A14 SLC6A19 SLC6A7 SLC7A2 SLC7A8 SLC9A1 SLC9A7 SLCO5A1 SLITRK1 SLURP1 SMO SMPDL3B SOD3 SOST SPACA7 SPCS1 SPINK4 SPINT1 SPOCK2 SPX SSPN SSTR5 ST6GAL1 STBD1

Column: 42003_2024_6839_MOESM8_ESM.pdf-15-STIM2
Genes (42): STX3 SUSD2 SV2A SYNGR4 SYT8 TAAR9 TACR3 TAOK3 TAS2R1 TAS2R3 TAS2R42 TAS2R7 TCTN2 TEK TEX29 TFPI TGFA TGFBR1 TGM2 THOP1 TIE1 TINAGL1 TLR2 TLR9 TMC4 TMEFF2 TMEM119 TMEM132E TMEM150B TMEM167B TMEM184B TMEM210 TMEM233 TMEM266 TMEM47 TMEM79 TMEM8B TMEM98 TMPRSS11D TMPRSS2 TMPRSS6 TNC

Column: 42003_2024_6839_MOESM8_ESM.pdf-15-STING1
Genes (42): STX4 SUSD3 SV2B SYT14 TAAR1 TAC1 TACSTD2 TAPBPL TAS2R10 TAS2R30 TAS2R43 TAS2R8 TCTN2 TEK TF TFPI2 TGFA TGFBR1 TGOLN2 THPO TIGIT TIRAP TLR3 TM2D1 TMC5 TMEFF2 TMEM120A TMEM134 TMEM150C TMEM169 TMEM190 TMEM213 TMEM238 TMEM273 TMEM50A TMEM79 TMEM8B TMIE TMPRSS11D TMPRSS2 TMPRSS7 TNF

Column: 42003_2024_6839_MOESM8_ESM.pdf-15-STOM
Genes (43): CDC50A STXBP3 SUSD4 SV2C SYT14 TAAR2 TAC1 TAFA1 TAPT1 TAS2R13 TAS2R31 TAS2R45 TAS2R9 TCTN3 TEK TF TFPI2 TGFA TGFBR2 TGOLN2 THSD1 TIMD4 TLCD1 TLR4 TM4SF1 TM7SF3 TMC5 TMEM100 TMEM123 TMEM139 TMEM154 TMEM17 TMEM198 TMEM219 TMEM240 TMEM59 TMEM81 TMEM9 TMIGD1 TMPRSS11E TMPRSS3 TMPRSS7 TNF

Column: 42003_2024_6839_MOESM8_ESM.pdf-15-STOML1
Genes (43): CDC50B CRIPTO SLC35D4 SMIM43 STYK1 SUSD4 SVBP SYT15 TAAR2 TAC3 TAFA2 TARM1 TAS2R14 TAS2R38 TAS2R46 TBXA2R TENM1 TFF1 TFR2 TGFB1 TGFBR2 THBD THSD4 TIMP1 TLCD2 TLR5 TM4SF1 TM9SF2 TMC7 TMEM102 TMEM127 TMEM140 TMEM170B TMEM198 TMEM222 TMEM63A TMEM86A TMEM91 TMIGD2 TMPRSS11E TMPRSS3 TMPRSS9 TNFRSF10A

Column: 42003_2024_6839_MOESM8_ESM.pdf-15-STOML3
Genes (42): CRIPTO SPMIP8 SUCNR1 SUSD4 SYNDIG1 SYT15 TAC4 TAFA3 TAS1R1 TAS2R16 TAS2R39 TAS2R5 TCN1 TFF2 TFR2 TGFB2 TGFBR3 THBS1 THSD7A TIMP2 TLCD3A TLR6 TM4SF18 TMC1 TMDD1 TMEM106A TMEM132A TMEM147 TMEM156 TMEM178A TMEM200A TMEM222 TMEM25 TMEM39A TMEM63B TMEM86B TMEM92 TMIGD3 TMPRSS11F TMPRSS4 TMUB1 TNFRSF10B

Column: 42003_2024_6839_MOESM8_ESM.pdf-15-STRA6
Genes (43): SULF1 SUSD5 SYNDIG1 SYT3 TAAR5 TACR1 TAFA4 TAS1R1 TAS2R19 TAS2R4 TAS2R50 TCN2 TECTA TEX101 TFF3 TFRC TGFB3 TGFBR3 THBS4 THY1 TIMP3 TLL1 TLR6 TM4SF19 TMC2 TMED1 TMEM108 TMEM132B TMEM150A TMEM161A TMEM182 TMEM200C TMEM222 TMEM25 TMEM39A TMEM63C TMEM86B TMEM95 TMPRSS11A TMPRSS12 TMPRSS4 TMX1 TNFRSF10C

Column: 42003_2024_6839_MOESM8_ESM.pdf-15-STX1A
Genes (43): SUSD1 SUSD6 SYNDIG1L SYT6 TAAR6 TACR1 TAFA5 TAS1R2 TAS2R20 TAS2R40 TAS2R60 TCTA TECTB TEX101 TFPI TFRC TGFBI TGFBR3L THEM6 THY1 TIMP4 TLR1 TLR7 TM4SF4 TMC3 TMED10 TMEM114 TMEM132C TMEM150A TMEM163 TMEM182 TMEM204 TMEM229B TMEM25 TMEM44 TMEM65 TMEM88 TMEM97 TMPRSS11A TMPRSS13 TMPRSS5 TMX2 TNFRSF10D

Column: 42003_2024_6839_MOESM8_ESM.pdf-15-STX1A_1
Genes (43): SUSD1 SV2A SYNGR2 SYT7 TAAR8 TACR2 TAGLN2 TAS1R3 TAS2R20 TAS2R41 TAS2R7 TCTN1 TECTB TEX264 TFPI TG TGFBI TGM2 THNSL2 TICAM2 TINAG TLR10 TLR8 TM4SF5 TMC4 TMEFF1 TMEM117 TMEM132D TMEM150A TMEM167A TMEM184A TMEM205 TMEM231 TMEM256 TMEM44 TMEM67 TMEM89 TMEM97 TMPRSS11B TMPRSS15 TMPRSS6 TMX2 TNFRSF11A

Column: 42003_2024_6839_MOESM8_ESM.pdf-16-TNFRSF18
Genes (41): TNFRSF1B TNFRSF25 TNFSF10 TNFSF13 TNFSF18 TP53I13 TPSB2 TRARG1 TREML1 TRIL TRPC7 TRPV1 TSHB TSPAN13 TSPAN2 TSPAN4 TTYH1 TULP1 TYROBP UCN2 ULBP2 UNC5C UPK3B VAMP2 VASN VEGFA VIPR2 VN1R1 VSIR VTCN1 VWA5B1 WFDC10A WFDC5 WLS WNT2B WNT5B WNT8B XCL2 XKRX YIPF3 ZDHHC4

Column: 42003_2024_6839_MOESM8_ESM.pdf-16-TNFRSF18_1
Genes (43): TNFRSF1B TNFRSF25 TNFSF11 TNFSF13B TNFSF4 TPBG TPSB2 TRAT1 TREH TREML2 TRIM72 TRPM2 TRPV2 TSHR TSPAN14 TSPAN3 TSPAN5 TTYH1 TULP2 TYROBP UCN3 ULBP2 UNC5CL UPK3B VAMP5 VASN VEGFB VIPR2 VN1R2 VOPP1 VSTM1 VTCN1 VWA7 WFDC10B WFDC6 WNT1 WNT3 WNT5B WNT9A XCR1 XPNPEP2 YKT6 ZDHHC5

Column: 42003_2024_6839_MOESM8_ESM.pdf-16-TNFRSF18_2
Genes (43): TNFRSF1B TNFRSF25 TNFSF11 TNFSF13B TNFSF8 TPBGL TPSD1 TRAT1 TREH TREML2 TRO TRPM3 TRPV3 TSKU TSPAN14 TSPAN31 TSPAN6 TTYH2 TULP3 UBAC1 UGT2A1 ULBP3 UNC5D UPK3BL1 VAMP8 VASP VEGFC VIT VN1R3 VPREB1 VSTM1 VTCN1 VWC2 WFDC11 WFDC8 WNT10A WNT3A WNT6 WNT9A XG XPR1 ZACN ZDHHC5

Column: 42003_2024_6839_MOESM8_ESM.pdf-16-TNFRSF18_3
Genes (42): TNFRSF21 TNFRSF4 TNFSF11 TNFSF14 TNFSF9 TPCN1 TRABD2A TREM1 TREML4 TRPA1 TRPM4 TRPV4 TSLP TSPAN15 TSPAN32 TSPAN7 TTYH2 TWSG1 UBE2B UGT2A3 UMOD UNC93A UPK3BL1 VANGL1 VCAM1 VEGFD VLDLR VN1R3 VSIG1 VSTM1 VTI1A VWC2L WFDC11 WFDC9 WNT10B WNT3A WNT7A WNT9B XG XYLT1 ZACN ZFYVE27

Column: 42003_2024_6839_MOESM8_ESM.pdf-16-TNFRSF19
Genes (41): TNFRSF25 TNFRSF6B TNFSF12 TNFSF14 TNMD TPCN1 TRABD2A TREM1 TRPC1 TRPM5 TRPV4 TSPAN1 TSPAN16 TSPAN32 TSPAN8 TTYH3 TXN UBL3 UGT3A1 UMOD UPK1A UTS2 VANGL2 VCL VGF VLDLR VN1R4 VSIG10 VSTM2A VTN VWCE WFDC12 WFDC9 WNT11 WNT4 WNT7A WNT9B XK XYLT2 ZDHHC17 ZG16

Column: 42003_2024_6839_MOESM8_ESM.pdf-16-TNFRSF19_1
Genes (42): TNFRSF25 TNFRSF6B TNFSF12 TNFSF15 TNN TPCN2 TRABD2B TREM2 TRH TRPC4 TRPM6 TRPV5 TSPAN10 TSPAN17 TSPAN33 TSPAN9 TTYH3 TXNDC15 UCMA UGT3A1 UMODL1 UPK1B UTS2 VAPA VDAC1 VIP VMO1 VN1R5 VSIG2 VSTM2B VWA1 VWDE WFDC13 WFIKKN1 WNT16 WNT4 WNT7B WWP1 XKR3 YBX1 ZDHHC2 ZG16

Column: 42003_2024_6839_MOESM8_ESM.pdf-16-TNFRSF1A
Genes (42): TNFRSF25 TNFRSF8 TNFSF12 TNFSF15 TOR2A TPO TRAF3IP3 TREM2 TRHDE TRPC5 TRPM7 TRPV5 TSPAN11 TSPAN18 TSPAN33 TSPEAR TUB TXNDC16 UCMA UGT3A2 UNC5A UPK2 UTS2B VASH1 VEGFA VIPR1 VMP1 VNN1 VSIG4 VSTM4 VWA2 VWF WFDC2 WFIKKN2 WNT2 WNT5A WNT7B XCL1 XKR4 YIF1B ZDHHC20 ZG16B

Column: 42003_2024_6839_MOESM8_ESM.pdf-16-TNFRSF1A_1
Genes (42): TNFRSF25 TNFRSF9 TNFSF13 TNFSF18 TP53I11 TPSAB1 TRAF3IP3 TREM2 TRHR TRPC6 TRPM8 TRPV6 TSPAN12 TSPAN19 TSPAN4 TTR TUFT1 TYRO3 UCN ULBP1 UNC5B UPK3A UTS2R VASH2 VEGFA VIPR1 VMP1 VNN2 VSIG8 VSTM5 VWA3A WFDC1 WFDC3 WIF1 WNT2 WNT5A WNT8A XCL1 XKR8 YIF1B ZDHHC3 ZMYND19
